Paper: PMC10559536 (part 6 of 9)
Gene lists read by software from the paper's tables and supplementary files (Rummagene). Names were converted to human gene symbols, whatever the organism studied; row order is not kept.

Column: 12864_2023_9663_MOESM2_ESM.xlsx-lps6_6vsUT-hgnc_symbol
Genes (2245): LONRF1, CTSZ, KIAA0513, DDX18, MAP4K1, SRGAP2B, RFWD3, ARHGAP27, MATK, KPNA3, UBE2Q2, LRG1, CTDSPL2, FASTKD4, POLR2H, PDE4D, SGK1, ADM, RASGRP1, TCP1, ITGB2, MRPL20, UNC50, MEF2A, SYTL3, PHTF1, RAB18, CHD4, MAP2K3, PTPN12, ADGRE2, FN1, GGT1, MRPS24, LUC7L, TRAPPC14, CCM2L, CSRP1, SIRT2, STARD10, KANSL1L, NSD1, SAMSN1, RPL28, PARK7, APOL2, ACER2, NR6A1, THAP9, ATP1B3, SLC39A10, RHOBTB3, GRB10, FBXL14, WARS1, KDM4C, PPP2R1A, AP2A2, ATP6V1G1, MYO18A, DEGS1, STIM2, SLCO4C1, XIAP, PTPN22, IL32, UBXN2A, RHOH, POR, REX1BD, ARHGAP24, AP1G1, SLC39A1, AGAP3, RBMX, BET1, PRR14L, MDFIC, PPP1R3E, NAB1, TMEM71, MAP3K4, SCAF1, ZBTB25, ARF1, YPEL5, IDI1, NSMAF, P4HB, SLC25A3, DDX60L, RPLP0, RPS5, LZTS2, KIFBP, TET2, ATXN2, CD55, AKT3, CACNA2D4, KMT2D, MS4A7, RAB5C, ASL, CRADD, CARS2, UGP2, STARD5, NCBP3, PNP, RTN4, LHFPL2, KCNAB2, RPS3, HAUS4, MNMIP1, GSN, SLC49A3, CTNS, SCAP, HSP90AA1, PTGIR, APEH, SLC38A6, IMPA1, EIF3F, FOXRED1, ITGB1BP1, STX8, CBX4, SLC27A1, RWDD1, AQP3, ICE2, CISD2, CIITA, RELT, BNIP3L, SLC35B1, TLE1, RPS20, OLR1, MRPL23, SNX8, VSIG10L, POLR3D, EEF1B2, MLKL, FBXL20, SEMA4D, C4orf33, CEBPZ, USP36, TMC6, RBM6, BNIP2, PHACTR2, ITGA1, DCUN1D5, CASP7, COLEC12, ZNF326, MAPK8IP3, RPLP2, ARMC1, NRP1, HYI, SELENOS, MAN2C1, COX14, PIK3AP1, RGS14, ZFPL1, PARP16, ID3, C12orf57, CDK10, PDP1, PDZD7, DOCK8, ZFP36, GORASP1, RPL23, FOXP1, C16orf86, DDX5, CFL1, SLC39A9, GEMIN6, MYL12A, CASP4, MFN1, SLC25A25, BSG, CDC42EP3, RPN2, NDUFV2, NIT2, SLC39A11, DAPK1, SUN2, ISG20, PLAUR, SERPINB1, TACC1, N4BP2L1, GXYLT1, AK9, CSNK1D, ZNF524, SIGLEC7, POLR2B, ERP29, SLC41A1, PHF12, NDUFAF3, CRIM1, TNFRSF12A, ZNF83, DALRD3, ZC3HAV1, HAGH, CAMTA1, YME1L1, TSC22D1, PCGF3, GRB2, POMT1, MXI1, IFITM10, SULF2, ATP2A2, TRIM36, CEP135, EBI3, NAA38, RND1, NCOA7, WDR6, NFE2L2, SIN3A, STK36, EXT1, RAN, SERPINB8, RBP7, GDF15, DNAAF11, CD48, SREBF1, RUNX1, USP39, FAM222A, ITGAE, ST6GALNAC2, ISCA1, CYB5A, ARF4, CDK5RAP2, CCDC12, TMEM9B, AKAP8, FOS, ARHGAP9, RPF2, HEATR5A, MYO15B, VMA12, RAB13, TIPARP, TRAFD1, PIWIL4, QSER1, SERPINB2, ADGRE5, NDUFB5, ZNF821, CHD9, SEMA7A, UBE2F, DCTD, IL10RA, YWHAQ, MINK1, RAD9A, SUB1, CHAC1, DLG1, ATP8B4, ZNF200, PBXIP1, PTBP1, ANLN, CDK2AP2, KIAA1328, KCMF1, EPB41L3, TNFSF9, ULK3, GLIPR2, FHOD1, SMAP2, GPD2, CDIP1, EIF4B, PRSS36, PSMD13, LRMDA, PNPLA2, RBBP4, SPINT1, TRAPPC2B, TOB1, RNPEPL1, MBD4, OCIAD1, RALA, STRN4, KLHL25, CPPED1, BAIAP2, EZH1, EHD1, MANF, CD47, NUDT22, ATXN2L, PLEC, PPFIA1, SKIC8, CEMIP, LMNA, ERC1, ASPH, ADGRD1, PTGR1, PIGX, MAD2L1BP, NBPF26, TOB2, ZNF446, ABHD2, DDB1, DYNC1LI1, MORN1, EML2, CPEB4, ZNF771, GRAMD4, KLHL8, ELF1, NGLY1, IFRD1, ATL2, RPL12, PITRM1, CTBP2, NDUFB4, S100A6, IFT46, SLC26A2, CXCR4, SPSB1, OXR1, CLASP2, LPXN, KLHL21, PRKAR1A, LCP1, MAPK3, NUDT4, UMAD1, ZFYVE26, KLC4, PTPN2, GALNT11, NABP2, PKIB, NADK, ACTN1, RBM23, MROH1, H4C8, TTC19, ACSL1, XAF1, SLC16A3, TPD52, ST3GAL1, TPRA1, ATG7, AMD1, ITGB8, LRP8, NDEL1, PCBD2, TPP1, HNRNPH1, POLK, ANKRD13D, INTS11, DRAM2, FSCN1, ZBTB1, CSRNP2, SSR2, FKBP2, CSF3R, CDC23, SLCO4A1, NDRG1, ZNF688, EXD3, PELI1, PRKAR1B, THADA, PSAP, ZNF644, CCDC9, SRA1, SPCS2, PLEKHF2, VEZT, HDAC8, TLE4, CCDC157, MORF4L2, DDIT4, PCED1A, BLOC1S6, CD40, ASNS, NAP1L4, MRPL51, SLC36A4, MECP2, GDI1, SRSF3, HOMER1, TCP11L1, BCL3, DOK1, OARD1, TRIP10, CNDP2, RBM8A, TSGA10, PITPNB, OLA1, GINS4, COQ7, FAM107B, SZT2, TYROBP, COQ10B, CCDC88C, EPAS1, FAM117A, WBP1L, BUD23, GANC, TUBB6, NAPG, CD4, UBE2J2, MOB1A, G6PD, ACTG1, FPR1, SUPT5H, ZBTB42, CALR, BRCA2, HACL2, NFKBIA, TUBA1A, RBPJ, FAM117B, DCAF6, MTX1, PRMT1, SETDB2, FABP5, ZNF43, CCT8, SNRNP200, SERF2, ZNF70, TNS1, SKP1, MYLIP, TSTD1, HAL, TNFSF13, ARPC5L, NCOA1, MTHFR, TAF12, TMEM69, DGAT1, SELENOF, UNC93B1, LRRFIP1, TVP23B, NOP53, TOP2A, NFYC, PLXNA2, PIK3R3, PLK3, MED6, MAGOH, SNAI1, ZKSCAN7, METTL6, VPS26C, AHNAK, FAU, PIK3R1, GAK, PARVG, MMP19, DUSP2, FBXO34, SYNJ2, PSTPIP2, TEPSIN, ERF, TENT4A, PIGQ, AKTIP, GADD45A, RBM4, ISCU, RNF24, ASAP1, HARBI1, LRRC8D, APEX1, RPS27, ANKRD37, FOSL1, FLVCR2, MIDEAS, GATM, CAP1, C11orf21, HDAC9, IL21R, IL18, NOCT, ERCC3, MYOF, TMBIM6, ZMYM1, RPL8, ZNFX1, TAF4B, GPR137, UPB1, MAP3K11, NUMA1, KCNE3, MAGED1, GOLGA4, TRIP12, TMEM150A, EIF3E, AHCTF1, DESI2, RBM15, HIBADH, SC5D, MIDN, ARFIP2, SLC26A6, RNFT1, SNAPC2, SRSF7, ABR, CPM, RPL4, MICALL2, ALDOA, ATG16L2, PIGV, ERO1B, KLHL36, ISG15, NF1, ZNF181, NEDD1, PTMA, CDK12, WDR47, INF2, CDC42SE2, BRI3, SCAMP2, TFEB, TTLL4, NETO2, ENO2, DDA1, G3BP2, XRRA1, ADCY9, FBXO8, PBX4, MRPS35, PSMA6, SLC20A1, B2M, PRKCD, FAS, KDM6A, CXCL8, PLEKHB2, TRIM66, EIF3G, SIRT6, CYTH2, POLR1D, GTF3C6, TGOLN2, NCOR2, REEP5, PIGC, UTP20, ITSN1, TVP23C, CSNK1E, HEXB, WDR74, PIK3R5, EML3, ANKLE1, BICD1, MVD, PIN4, DYNLRB1, ALCAM, NEMP1, PIAS2, STT3B, PIGP, PTS, AFMID, HNRNPAB, BCL2L11, HYLS1, CTPS2, CDK2AP1, DCXR, GBP3, ELOF1, SIRT1, CXCL2, TNK2, BRD3, ZNF337, IFT43, ZNF280C, ZNRD2, TSPAN31, HSPA8, MLF2, RPS3A, INTS6L, IMMP1L, CRAMP1, MLXIP, RNF19A, TRAF3, MYL6, KDM5B, POLM, KIAA1191, GPBP1, PKM, GSDME, TBCD, PLAC8, ARL4A, TMEM250, AGTRAP, ZDHHC5, PHYH, BPGM, EMP3, ACTB, NSUN6, MAT2A, PRKRA, SAE1, PMAIP1, TIMM44, LETMD1, UNKL, GAB3, SCYL3, DGKZ, UNC13D, KNTC1, CNIH4, BAZ1A, STAB1, NBPF9, SERINC5, APTX, YPEL3, GNAS, CLCN7, FAAP20, SERPINH1, PRKAG2, SEPTIN9, INTS9, NAV1, YIPF6, SLC25A33, CHORDC1, MICAL1, SIRPB2, PPM1N, EMILIN2, TBC1D23, H3-3B, CPQ, TUBA1B, NECTIN1, DCK, RNF10, FAM53A, RIPK3, TRA2A, NR3C2, STT3A, CHKB, TCTA, SHOC2, RBM33, INSIG1, TTLL3, ATP6V1H, NECTIN2, MCM5, DHRS4L2, SGMS1, RAD52, CDKL5, RPS7, PAN2, COX20, ITPA, DMAC2L, MTFR1L, SLC35B2, P2RX7, DNAJB2, BAG1, SLC9A1, HMGCS1, CCDC117, ZNF362, OSBPL5, TMEM50A, PLXNA3, ARL6IP5, CNEP1R1, PLEKHA4, PLPP5, CLPTM1, AQP9, DBP, SLC6A8, ENC1, BAG3, NACA, PRKCA, GART, PDE8A, DBNL, CLK3, SYNPO2, ETS2, AFF1, FZD5, SLC35H1, EFCAB11, DUSP5, RIN3, TRNT1, CAAP1, SESN2, TM9SF4, NDUFV1, TMEM63B, ABCA6, ANKRD36, ITM2B, NSFL1C, UBE2S, GGA1, SULT1A1, FAM177A1, DOCK4, CCNG2, CDKN2AIP, TESC, CLDND1, C11orf68, NRP2, NLN, WDR1, MT1F, MYL12B, RNF14, GRAMD1A, MLH1, CCDC149, PSME2, MT1X, SPTAN1, PDPK1, HERPUD1, CLIC4, IK, PEAK1, IDO1, BCL7B, FDPS, SWT1, OPA1, NEDD4L, ATF7IP2, CANT1, FOXK2, TXNRD1, ATP9B, RPS24, B4GALT4, CIRBP, E4F1, TNIK, ACYP2, XBP1, MAT2B, MRNIP, CCSER1, KLF2, TNNT1, MRPL2, MALT1, AGBL5, VSIG4, LRP12, ELF4, ZC3H10, BZW2, USP19, FYB1, IFI16, TMEM164, UPF3A, JDP2, FXYD6, ARRDC2, TMEM220, SRRM1, ADAM12, ACSF2, TOR1AIP1, ATP6V0C, LDLR, ZEB2, MYADM, SLC3A2, MBNL1, RSAD2, PLGRKT, SLC2A3, TNS3, TCF4, PRXL2C, HAUS8, HSPD1, PRKRIP1, ACSL5, SLC7A6, CBX7, ZNF669, ITGAX, SNX9, KDM2B, FIZ1, RIPK1, TGFBI, OGT, SLAMF8, ZNF844, PANX2, CENPS, NOP56, MCEMP1, STARD13, MXD1, ARPC4, GOLPH3, CKS2, MSR1, CDC42, RPL10, AVIL, GALE, MAGED2, KANK1, TPI1, ABTB2, ADAP2, UGDH, ADGRA2, KLF10, FBXO45, SPTBN5, GGH, CXCL16, DYRK3, SFMBT1, OTUD6B, PER3, ATM, TAB2, UBE2D3, PRMT2, ITGB1, SORD, RANGAP1, PEX11B, RAP2C, PLIN3, CXCL3, GATAD2A, HES1, PIAS3, PSD3, NET1, IMPDH2, NAP1L1, BOLA1, HNRNPA1, ASF1B, ADPGK, C21orf91, CCNYL1, GLRX, CD63, TBK1, EDEM1, FCHO1, PDGFB, THAP1, FSTL3, TGIF1, SOCS3, IAH1, ARL6IP6, IFI44L, EIF4E, COMMD4, PSME1, PRUNE2, TRANK1, ADAP1, STAT3, CRYZL1, ACP2, SFXN5, GIT2, PSMA3, ANXA5, ARSG, ABCB8, MDM2, ZCWPW1, GLUL, FNIP1, KLF5, BEGAIN, ZSWIM6, SMS, PCSK7, CNOT6L, DNTTIP1, LTBP3, CCDC82, RETSAT, CRISPLD2, BRMS1, RUVBL1, HLA-DQB1, FUT8, MIB2, FBXL15, ELOA, ABCC3, CCDC174, ASRGL1, GPAT4, UPF2, ALAS1, HIF1A, IFNGR2, GCLC, ACTR3B, HCK, RO60, RAB5A, EGLN3, AOAH, FGFR1, TNPO1, CD14, PPM1M, MARCHF3, RAD51B, SLC7A7, LTB4R2, ARHGDIB, ATF3, TGFA, PSEN1, SLC35E3, PABIR2, LTA4H, LBH, TIPIN, ATG2A, NARF, WDR82, PSMG2, MRPL30, METTL21A, TAGLN2, SPACA6, LIMK2, URGCP, ADAR, WNT2B, EPHX1, NDUFS7, ZNF875, ABL2, SYVN1, FAM234A, MORF4L1, PRPSAP1, GNG5, PDPN, TNRC6B, HSD17B11, RNPS1, TENT4B, ZNF410, MAPKBP1, TKT, LAP3, TNFSF15, COPS7B, HUS1, LGALS1, TMBIM1, KHK, ACAP3, TIAM2, TBC1D4, LSS, PRMT7, IKZF5, PPP4R3B, USPL1, CCDC32, NECAP1, ACLY, PAPSS2, ZNF92, ACSL3, FKBP4, TMEM219, HMGB1, PTPA, RPL26, BACH1, TNFAIP8, RPL3, SLC35F5, PSD4, ZNF569, PLPP1, TXNDC16, MAGOHB, PTTG1, MSH3, CYB561A3, HLA-DQA1, SLC25A37, FOXO3, OTUB1, CORO1C, MT1G, WDR73, DDX39A, HMGA1, USB1, RCSD1, CYP1B1, DLGAP4, HSP90AB1, METTL22, HNRNPUL1, VMP1, DPEP2, GRN, EMC3, UBXN11, BCAR3, RPS27A, PNKD, HMGB2, RAB11A, AP3S2, LRCH4, ZNF891, TXNDC17, EIF4A1, LDHA, CASK, CGRRF1, MCRIP2, PCK2, ANPEP, RUSC1, RNASE4, ANKZF1, DBI, SEM1, PDLIM7, NT5DC3, SLC4A2, TRIM16, GYS1, DNAJB6, CLUH, RARRES1, TENT5B, MTAP, IFI44, SRSF11, CASP5, AK4, SRSF2, PVR, FUT7, DNAJB11, CPEB2, MYL5, SIAH1, AKT1S1, HEY1, CD82, SNX16, SMTN, CEP63, MFF, PLTP, FKBP5, DYNLT3, STAU2, STRADA, UBAP2L, NASP, RPLP1, TPT1, ARHGEF17, SAPCD2, GLS, ODC1, BNC2, MAML1, DPAGT1, TMEM170A, PAF1, UBE2I, DNM1L, ZNF576, NPM1, SLC1A3, CREB3, TBXAS1, ARPP19, MAD2L2, SELENOK, ARMC5, NT5C3A, SKIC3, NEK3, GZF1, HSD17B7, APLP2, SETD9, AKR1B1, BCAP29, SEC61A1, CDC42EP4, SCN1B, NAAA, BRAP, ACADVL, CETN3, SLFN5, KEAP1, BRIP1, UBE2B, AP3S1, TM2D3, POLR2D, DPYSL3, EMB, CD22, COQ8A, LEPROTL1, DPYD, RGS12, CCDC137, UHRF2, CTSK, FNDC3A, TK2, NCKAP5L, CACYBP, ABCB1, CAPNS1, RPL6, RRAD, SEC24D, RNF103, CAMK1, SPG7, SAP18, UXT, CDK5, KDM8, MBD5, SNRPG, SLC9B2, FAM120AOS, PHLDA1, RBBP6, SEPHS1, NFKBID, LSM1, COG4, ZCCHC8, HES6, GLA, S100A11, RXRA, SECISBP2, E2F7, NDUFC1, HNRNPLL, STAT1, MEX3C, PPP1R14B, ZCCHC7, AKAP1, TAMALIN, FADS3, SLC1A5, PTTG1IP, GNPTAB, TRAF5, ZBED11, BAHCC1, MMP14, TLK1, ANKRD46, SEMA3C, JPT1, DYRK4, BLOC1S2, CHTF8, RNF4, LIN37, LPAR3, DNAJB4, RMP64, G3BP1, ING1, SIK3, SULT1A2, GPI, MFAP3, UBALD2, GAB2, VRK3, SCML1, YTHDF3, PIF1, CSNK1G3, EI24, PARP8, POLR2A, PSMA1, ARHGEF1, AMER1, ETF1, CD226, F3, RAPGEF2, SLC39A8, SPINDOC, IL7R, HIP1, UBB, TNFSF8, HSPB1, AEN, TMEM107, BMAL2, ZDHHC24, KCTD5, ARPC1B, ARRB2, GPS2, PSMB5, LACC1, RC3H2, RPS4X, FAM53C, VAMP1, NDUFAF6, WDR11, AP1M1, MCTP2, TAF1C, ATG13, ZFAND5, TNIP1, SIL1, METTL15, SEH1L, UBAC2, LRRFIP2, RTCA, CALM1, MACF1, PTGS2, REV3L, TUFT1, NUTF2, ICAM4, MBD6, MAMLD1, NUSAP1, HMOX1, MAOA, LDLRAD3, SH3GLB2, DHX58, CCDC59, GAPT, ARHGAP26, WDR5, NECAB3, PGRMC2, H2BC5, UROD, GADD45B, HARS2, WTAP, UPP1, MSANTD3, ATG2B, LDLRAD4, BAMBI, RASL11A, ADCK5, NIPSNAP2, LIN52, CS, BACC1, E2F3, NR1H3, MRPL18, DST, TSC22D3, CPAMD8, TBC1D1, LSM4, TAPT1, SEC14L1, AHCYL1, BTG2, APMAP, ANKRD6, RPS6KA1, RGS16, CREM, CNNM2, RPL17, SURF4, IFT25, DTNA, C19orf25, GNB4, SLC4A7, GNB1, AHCY, SPMIP4, PACS1, MED29, UBTF, NTMT1, SMAD5, SORBS3, FRY, NIPBL, RBM14, FSD1L, ZFAND6, UBE2L3, MAGI3, EPB41L2, ACYP1, NREP, LMBR1L, LOXL3, ACAT2, FH, FUNDC2, SLC7A5, SLC20A2, ZNF7, SOD1, VCP, NUCLEOLIN, TIGD3, RPL34, STX4, PHC2, NAMPT, OAT, TFRC, HBEGF, PPP1CA, NFE2L1, SEPTIN10, ENOSF1, ADK, MAPRE2, PIPOX, EZH2, DNAJA4, GPX1, TNIP2, ATF1, CCR7, RBFA, MAP4K2, SH3BGRL3, TFB1M, KDM3A, ZDHHC6, COMT, ABCC5, CFLAR, DDX59, EMD, ANAPC15, RTL5, DNAH1, TPGS2, GRPEL1, PMM1, GTPBP2, NFATC1, RPS15, ZNF697, AP3M1, PARP10, MAD1L1, SF1, MTRFR, LRP1, RIN2, VDAC1, MAP1A, IRF4, C2CD2L, GTPBP1, CSF1R, ESCO2, LITAF, ATG10, INO80, RBM22, TOP3B, HIC2, RPL22L1, CNKSR3, C2orf42, GK5, INPPL1, LRRC23, MAGIX, TTC23, SLC12A8, FRMD4B, HNRNPM, TERF1, SHKBP1, ATP13A3, LIG1, DEF8, PCTP, MYD88, TMEM163, DTX2, FBXL5, SLCO2B1, CSRP2, SETD2, ZCCHC9, EPB41, EPHB3, ATG4B, PPP6R3, THBS1, DDX21, SESN1, BRF1, MIA2, CBLL1, SCLT1, ERGIC1, YTHDC2, ERN1, STK25, SRP54, MYO1F, CALCOCO2, SELENOW, HNRNPDL, SNAPIN, MFSD11, SMPDL3A, ALG13, NMI, ABRAXAS1, SLC38A2, FASN, TARS1, STMN1, BRD4, KCNK5, APOL3, ABCA7, ADAM8, TCF3, CNTRL, CAPN2, FGD4, SIRT7, ATP6V1A, NXT2, SNUPN, DDIT3, TENT5C, STAT4, TWF1, NUMB, IVNS1ABP, BTN3A1, AHRR, MARS1, MKNK2, STK24, SVIL, GUSB, RHOT1, DNAJC2, EXOC7, FPGS, TMEM41A, ZNF672, TNFAIP2, CTSH, TM6SF1, GCH1, ASXL1, ADGRE1, SLA, DGKA, IPCEF1, MT2A, TTC3, C2CD3, MAML3, FAM174C, LIMD2, ANTXR2, CTSB, AK2, ARHGEF2, SMIM7, RPL24, MTA2, HAT1, SCLY, GOSR2, ZFX, RDH10, CCNK, FAM76B, SIGLEC15, SUPT20H, CCDC159, SELENOM, EPB41L5, QSOX1, PLCB2, UBC, RFX2, MMP24OS, ENO3, DLC1, ELOC, PHAF1, COQ8B, ELF2, RPS2, TRAPPC4, PCSK5, RACK1, IRF1, WWOX, PYM1, CNP, DHRS9, ID2, NPTN, STOM, PES1, CYRIB, RUVBL2, NR4A1, DIPK2A, FOXN3, P4HTM, GASK1B, CD274, PIM3, IER3, HSBP1, NFKB2, ERI2, LAT, EPHB4, ORAI1, ORMDL2, GRPEL2, BTG1, TRIO, UAP1, SNU13, SAT1, PRPF40A, HSPE1, SORL1, MESD, RPL41, CA13, FMNL1, RFTN1, LPAR6, CAPRIN2, SLC9A9, MXD3, DHRS12, NKIRAS1, PC, NISCH, HYCC1, NBPF19, CCNI, ACAD10, AURKA, NIFK, ABHD17A, SLC2A5, SRSF5, THAP6, ACP5, POP1, RNF215, CD44, SMYD3, DIABLO, MCFD2, NR3C1, FES, BEST1, JRK, COXFA4L3, KATNBL1, CCND3, MYCL, NCOR1, CDK19, NACC1, ZNF577, ZFP36L1, CORIN, H2AZ1, RIPOR1, SCOC, VEGFA, PDIA4, NOL3, DOCK10, DNAJB1, CYP20A1, SMU1, DNAJC6, SLC17A9, SSH2, GRIPAP1, PSMD8, CHID1, ACO2, EIF5A, MAN2A2, DOCK2, CTSD, EFTUD2, LOC102724023, SRGAP3, OSGEP, MAN2B1, ZMIZ2, GSTM3, MAN1B1, GALNS, ARHGAP32, UCP2, ATG9A, POM121, TAF1, ENGASE, ECE1, MAP3K6, PABPC4, TP53I13, TAOK3, TMCC1, SIGIRR, PML, PRKAG1, OAZ1, ADAM19, SPECC1, RAP1GAP2, TXN, SQSTM1, SYPL1, MCL1, GBA2, TUBA4A, MVP, PPA1, VNN2, TP53INP2, GPNMB, DDX3X, SMIM29, TMEM45A, FLYWCH2, DMTF1, TNFRSF10A, GCA, ARHGEF10L, ZNF706, SRSF1, DCPH1, FBXL12, USP38, SIKE1, COQ9, PTPRJ, RNF13, SPTLC1, TMX4, FLII, SLC45A4, SPATA6, TEX10, RCN2, LIG3, DGLUCY, ACD, HMGCL, MARK3, SACM1L, TMEM243, LMO2, EPM2A, PDCL3, ACOT11, TBC1D5, RASA4, TNFAIP3, PIEZO1, PAPOLA, SYNCRIP, MAFF, MAP3K8, RPL37, GNAI2, DLD, GMFB, EAF2, ATP1A1, ATF4, IL4R, KLHL22, ERICH1, NFKBIZ, TRIM24, IKBKG, TP53I11, PNKP, EVL, SLC25A5, GBP1, HTRA3, CBFA2T2, EIF4G2, SLCO3A1, HDAC6, TBL2, PANK2, ITPR1, MEGF6, RASSF1, KLHL15, PARP15, CALCOCO1, FGD2, KRI1, SERTAD2, EEF2, YPEL1, APOO, BCL2L13, STAT5A, CD300A, SIPA1L1, SIN3B, VDR, ANKMY1, LIPA, ELP6, UNC119B, SIDT1, TECPR1, EFCAB13, CCDC9B, MAP1LC3B, STRIP2, NUP62, PEF1, AP4B1, HSPA9, RALGDS, IL15RA, PFKFB3, HMG20B, ABCF2, ACER3, KCTD9, SOCS2, DAG1, MS4A6A, ACOX1, PLK2, DRC8, MLLT11, ZNF44, IL19, GAPDH, PAPLN, PDE4DIP, BTK, TCTN1, GSTCD, FDFT1, RBM5, ID1, YLPM1, GTF2B, SIRPB1, BID, CD74, POLR1E, CTSL, NEK6, VPS9D1, BBIP1, AMPD3, ZNF335, TMEM91, DNAJA1, ARL6IP1, PPME1, BCL2L2, TRAF1, SELENOI, FLT3, TMCO6, AP2M1, CITED2, TNFRSF10C, CD38, SFI1, C1R, C1orf54, BSCL2, NOD2, CEMIP2, TANK, RPL31, GYG1, PDE2A, CKB, MAP3K20, FRMD6, ZBTB10, TMEM11, SLC19A1, ADARB1, PSMA2, IP6K1, RGL1, SZRD1, CINP, INTS4, CCNL1, ATAD2B, VMA22, ENDOV, SLC25A45, SLC19A2, TMEM14B, CDH23, RPS29, TUBE1, CLK1, FUS, LRRC28, BRWD1, ARG2, CHD7, PPOX, JUP, RPL27A, IL1B, ZNF18, KPNA2, COQ10A, GSTK1, SETD3, TCN2, UBR4, GADD45G, SUPT4H1, GFOD1, DENND1A, MTNAP1, PRRG2, JAML, GUCY1A1, PICALM, USP45, GALNT6, H2BC4, C11orf58, SELENOP, CHMP2B, RPS8, NXF1, ZBTB35, OASL, RPS12, NRIP3, RAP1B, MEPCE, FUBP1, PRKCE, PHACTR4, YBX1, GFPT2, ENPP2, PRDX1, ZNF207, SIMC1, MBP, FMN1, DHRS7B, SELENOT, FARP2, SRRM2, PARN, TMEM123, CELF1, SCRN2, PPIL2, MELTF, TMOD1, PDK3, SESTD1, RRM2B, LSM5, CCNE1, EIF4E2, MAEA, NR4A3, PHF19, EIF3J, CNBP, PTBP3, SLC12A2, GTF2A1, CSDE1, DYNLL1, CCNA1, MAX, IL1R1, H2BC6, AKAP13, RABGAP1L, ZNF41, BTBD2, MS4A4E, NUP214, RAB11FIP4, CYLD, RGPD8, SLC16A1, VPS33A, ERBIN, RHOC, BAD, ACTR3, OBSCN, SOD2, HK2, TFEC, SIDT2, NCOA3, LYRM1, TMC8, MARCO, BLCAP, FCGRT, NDUFS8, DNAJC11, HGS, HNRNPF, HILPDA, ANXA2, CAST, RPL18, LRRC8A, SERPINF1, MITD1, CHMP3, HDLBP, CPD, ULK2, ITGAM, WIPF1, NEURL3, ZNF143, MKLN1, TSPYL2, PAM, CHI3L2, BORCS8, GSPT1, SF3A2, SEMA4B, TPK1, RHOF, CERS4, NR1H2, EIF1, CDKN2B, S100PBP, MCU, ABHD5, JOSD1, GSDMD, WAS, RPL37A, PXN, TUBA1C, SNX10, MARCHF6, GSKIP, PLSCR1, TKFC, BAG6, UBA6, AMPD2, INTS6, POLD2, CHCHD7, COA1, RTN2, VILL, SEC31A, ATP2B1, CTNNA1, MCMBP, TMEM165, CPED1, ADCY7, TRIM23, SMG9, BOD1, IDS, ITGAV, RNF38, CCM2, CST3, CAPN1, RNF31, ZGPAT, GEM, TIMM10B, TNFRSF10D, MFNG, IRF7, ECPAS, NBPF15, DMXL2, BCL7C, HAGHL, SNX1, PDK1, SSR4, EEA1, RNF130, TSPAN32, ZNF790, RELL2, TUBB2A, DDX41, FAH, PCDH9, EIF5, CTNNB1, ERLIN2, PCMT1, ZNF235, DCLRE1C, MYBL1, DUSP6, GAS7, RPS6, ADORA2A, ERRFI1, CCNE2, DNM2, OSBPL9, OSGIN1, ATXN7, RASSF5, MICU2, CATSPERG, UBE2A, TXN2, RETREG3, PLEKHA7, ITGB7, TUBB4B, PYGL, SSR1, PLEKHA1, CYCS, CDKN1A, TOP1, SLC25A19, USP20, ANO6, HSCB, TDP2, NQO2, ZNF480, FNDC3B, VIM, TRIM4, CORO1A, PBRM1, IPO5, CMTM4, GNB2, P2RX4, NBN, ZC3H12A, TMEM268, ZFTRAF1, C19orf12, HNRNPA2B1, RPAP3, RHEB, ATP2C1, RPL19, BCL11A, SKIL, NBEAL2, ZP3, BSDC1, COX17, IRGQ, PTER, CDC42EP1, FCN1, CFDP1, ZNF557, SLBP, RB1, NATD1, PREB
